Gene lists read by software from the paper's tables and supplementary files (Rummagene). Names were converted to human gene symbols, whatever the organism studied; row order is not kept.

Genes (52): TGFBR2, TSSK3, TNK2, INSR, PRKCA, PIK3CA, EPHB4, BMPR1A, MAP2K1, STK35, IRAK2, MAPK9, EGFR, CCND3, AMHR2, MAP3K20, CHEK2, PLK4, DCLK1, PRKCI, RPS6KA5, MAP2K3, ZAP70, IKBKB, PIM1, PRKAA1, ERBB4, MUSK, RET, KDR, FGFR2, NDRG1, AKT1, STK11, PLK2, MAP4K4, GSK3B, PRKAA2, ERBB2, ERBB3, CAMK2N1, WNK3, GRB2, BMPR1B, PTK6, FLT3, CDK5, EFNB2, MTOR, CDK5R1, PRKCB, IRAK3
Column: cells-10-01253.nxml--Upstream_Regulator
Caption: analysis predicted the G-protein coupled receptors (Table 6), transcription factors (Table 7), and kinases (**Table 8**)  The kinases identified as Upstream Regulators by the Ingenuity Pathway Analysis of the Gene Expression Omnibus dataset on unilaterally nephrectomized mice (GSE 53996)EGFRERBB3GSK3BBMPR1BTGFBR2ERBB2MUSKTNK2CDK5FGFR2ZAP70INSRPRKAA2MAPK9MTORCDK5R1DCLK1BMPR1AMAP4K4KDRCCND3PIM1RETSTK11MAP2K3PRKAA1MAP2K1ERBB4PRKCANDRG1GRB2PIK3CAAKT1PLK4FLT3PTK6EPHB4PLK2CHEK2IRAK2EFNB2PRKCIIRAK3IKBKBTSSK3CAMK2N1AMHR2C8orf44-SGK3/SGK3WNK3MAP3K20STK35PRKCBRPS6KA5

Paper: PMC8159099
